Paper: PMC13714282
Gene lists read by software from the paper's tables and supplementary files (Rummagene). Names were converted to human gene symbols, whatever the organism studied; row order is not kept.

Column: 41467_2026_78063_MOESM8_ESM.xlsx-Fig3g-mutations-Gene
Genes (107): A2M, ABCC9, ABL1, ADAMTS17, AKAP7, AKAP9, ANKS1A, ARHGAP35, ARHGEF10, ARID1A, ARID5A, ATN1, ATP2B4, BCL3, BMPR2, BRAF, BRCA2, BRD2, C1QB, CAPZA1, CD14, CD2AP, CDK12, CDKN2A, CLN3, CNNM2, COL1A1, COL3A1, COL6A3, CSMD1, DBNL, DHRS12, EPS15, FAM111A, FASN, FASTK, FRMD4B, GATAD2B, HAPLN3, HS2ST1, HTRA2, HTT, IGF2R, IL7R, ITPK1, KDM6A, KDM6B, KIF1B, KMT2C, KRT7, LAMB2, LARP1, LRP1, MAP2K3, MAST2, MED17, NCKAP1L, NDUFB9, NIN, NPM1, NRAS, NSD1, OGDH, OGT, OLFML2B, PEX14, PKHD1, PLXNC1, POLR2B, PPIP5K1, PPP1CB, PPP1R9B, PPRC1, PRDX3, PRKCSH, PTPRC, RAB28, RPL35A, SAMD4B, SART1, SEC31A, SF3A3, SH2B1, SH3KBP1, SIPA1L1, SLC49A3, SPTBN2, SRRM2, STARD9, SUGT1, SV2C, TACC3, TCF4, TFAP2A, THOC2, TIAM1, TM2D1, TNC, UTP4, VCP, ZDHHC8, ZDHHC9, ZEB2, ZHX2, ZNF224, ZNF525, ZNF638

Column: 41467_2026_78063_MOESM8_ESM.xlsx-Fig3g-TCRs-Gene
Genes (5): BRCA2, FASN, LRP1, UTP4, ZHX2
